Gene lists read by software from the paper's tables and supplementary files (Rummagene). Names were converted to human gene symbols, whatever the organism studied; row order is not kept.

Genes (8): PLEK, PRDX3, PRKAA1, PSMC5, RB1CC1, SELENOW, STAT3, TPM4
Column: mSphere.00147-18.nxml--Category
Caption: 1, SEPW1 (selenoprotein W, 1), and STAT3 (signal transducer and activator of transcription 3) (**Table 1**)  Summary of 13 human proteins that interact with E. chaffeensis TRP75 determined by yeast two-hybrid assaySolute carrierActin binding or actin relatedPLEKTPM4Apoptosis relatedPRDX3PRKAA1PSMC5RB1CC1SEPW1STAT3

Paper: PMC5909120
